Source: Rummagene, which extracts columns of genes from supplementary tables. Genes are given as human symbols even where the study used another organism, and not in the table's order.

Genes (5): DGAT1, EPCAM, MYO5B, SKIC2, SPINT2
Column: v1.xml-Table_2-Gene; v2.xml-Table_2-Gene

Paper: PMC13395046
